Source: Rummagene, which extracts columns of genes from supplementary tables. Genes are given as human symbols even where the study used another organism, and not in the table's order.

Genes (56): ADAM22 AGO1 AHI1 AMMECR1 ARAF ARHGEF10 ARHGEF3 ATP4B BID CAPNS1 CCL23 CCZ1B CD7 CDS2 CFD COL21A1 CPOX DUT ENTREP3 FAM111B GGTLC1 GPR61 GUCY1A1 HOMER1 HTRA4 IL13RA2 MAT2B MBTPS1 MRAP MTMR8 MXI1 NDP OR13C9 OSBPL1A PDZK1 PHEX PPP6C PSMD10 PSMD3 PXMP2 RPRD1A SH2B1 SHOC2 SLX1A SNRPE SORD SPATA22 SPATA46 TCEAL8 THNSL1 TLE4 TRA TYK2 XKR8 YIPF3 ZCCHC10
Column: bsr20181233_Supp2.xlsx-Sheet1-Name

Paper: PMC6246769
